Paper: PMC9297641 (part 34 of 92)
Source: Rummagene, which extracts columns of genes from supplementary tables. Genes are given as human symbols even where the study used another organism, and not in the table's order.

Column: 12920_2022_1306_MOESM3_ESM.xlsx-GO_gene_sets_used_in_the_GSEA-Unnamed_82
Caption: Additional file 3. GO and KEGG gene sets used in the GSEA
Genes (1583): CD40LG, SACK1A, NDUFS1, TMOD1, KIFC3, CXCR4, NPHP4, F2R, DRD3, CDC25C, NCOR1, BGN, FBXO10, RIOK2, POLR2H, ZDHHC1, CRKL, PTGS1, COTL1, EFNA1, ARHGEF18, ABCE1, ELL3, PSMB6, CLTC, B3GAT3, PTGS2, SETD1A, HS2ST1, PSAP, AURKA, MMRN1, RBM10, SLC30A10, PAX8, DMAP1, SARS2, PPP2R5B, RYR1, TGDS, NFKB1, RPL38, PRDM5, LMAN2L, MAPKAPK2, ALKBH1, TAF1, ITGB3, RAB4B, DHX30, ACSL1, MADD, EIF2AK3, FGF13, BICD1, MYH3, PTPN2, VEGFB, SPARC, PIAS4, TNIP2, PSAT1, SLC29A1, TM9SF4, CRYGN, TSC1, PGM3, MCEE, NUP107, XRCC3, OFD1, MIA, DDA1, SLC25A23, GNB4, GLG1, LALBA, CUL4A, RDX, BMPR2, HMOX2, NIPBL, TMPRSS3, RAB21, TNIK, NR3C2, SUCLA2, SCT, HSD17B8, HDAC9, PPP2R1A, PUS7L, TMEM108, SURF1, GUF1, CEP290, SGCA, CACNG8, ANKH, ARHGEF10, COXFA4L3, CNTNAP1, ANXA9, PIK3CB, CD63, CCND1, PLCG2, WNT3, BMAL1, SLC39A8, OR7C2, TRIB3, DMPK, RTEL1, LAMA2, ACACA, PRKAG3, IL7R, HSPA1L, NAIP, GNG2, GNA12, RELN, CYB5A, ALOX5, PRPF31, GLRX2, SNX14, FTO, E2F3, TBXA2R, AFF4, MAFB, RAD21, GABARAPL1, NCBP1, CHMP4C, IK, KCNJ2, ANAPC5, DDHD1, FBN1, ACLY, PLOD3, RAC2, CNOT12, MAP2, CNTNAP2, CYBB, TMEM102, APC, XYLT1, PIGV, CC2D1A, PITPNM2, TBX18, ERCC1, HS3ST1, BCAS3, PRSS8, TRAF7, DOCK6, EIF4G1, ENSA, CLEC7A, PAX4, SLC12A8, DZIP1L, GBA1, PSMD5, RAD23A, CARD8, VILL, DTNB, HMGB3, RGS2, PDGFRA, MCC, SATB2, MYCN, TRIM32, NAB2, KCNAB1, AMIGO1, SMOC1, PTPN11, XRCC5, MS4A1, PLA2G7, MAP1A, STATH, SMO, SLC25A1, DUSP6, ALK, NFASC, ERN1, HK1, UBA52, RAE1, MTMR2, UQCRFS1, CRTAM, IL4, GNG12, ATP8A2, MYO7B, SCARB1, LDLR, PIK3R2, ETHE1, ENG, TP53, UGT2B28, FGB, SLC30A2, FGFR3, SCYL2, LACRT, PEX3, MRPS16, PIGC, IL6, CTNS, PSMB9, ATM, C4BPB, UBE2T, SIL1, PEX12, NEDD4L, EPS8, MAPK8, SOX6, GUSB, DCTN1, FRMPD4, NDUFS4, RBM41, ATP13A2, STXBP1, MNS1, TYROBP, ZDHHC21, AIPL1, MRPL15, ADAM23, CHRNG, POMT2, GSN, IL1R1, MTM1, EIF4G2, EFNA4, FOXK2, TRIM5, BIRC6, NID1, SUPT6H, LRTM1, NUP62, ZBTB1, VAC14, DNAJC5, AP1M1, NID2, RPS6KB1, HAAO, CLDN1, IGF1R, FBXL4, NCOA1, MPO, GCG, CORO1C, NFE2L2, GRIN2B, LIME1, TCHP, VEGFA, NT5M, RDH5, SLC25A11, DOC2B, RPL35A, BDKRB2, EGFR, SLC24A2, ZFP36L1, FOXP1, HABP4, ALDH1A2, PTPN22, CFB, EFTUD2, RFX5, TTLL5, HSPA5, USH2A, SREBF1, ABCC9, CTSH, ENPP1, HMGCR, B3GALT2, GBA2, RTN4, BRCA1, GSTO1, ASL, MAPK3, ODC1, FLCN, PTRH2, RPL23, STK39, LAMP2, PIK3CG, POU2F3, SIN3A, CPEB3, SNAP25, CDH2, FXYD2, ZDHHC20, CRLF1, PIK3R4, DDIT4, TRIP13, SRPK2, PIK3C3, P2RY12, GPR101, IQSEC2, MLYCD, PHC1, PSMA6, MASP1, LDB3, CEACAM1, LUZP1, SEMA4A, MSH2, WNT10B, KL, PALM, CXCL12, ISG15, GRIA3, ATF4, CALR, CDH26, GLP1R, SPO11, VCL, MAPRE1, ALDH18A1, DRD4, WNT7B, CD2, PIGM, EXT1, SOCS1, TTC8, DACT2, KIF1B, ZC3H12A, HCCS, ATXN10, PDE6B, TRIT1, PCCB, PAX1, DHRS3, SDHA, ARHGAP15, AUH, IRAK4, AQP2, AKT1, LAMA1, VIL1, ELAVL4, PF4V1, F13A1, DHX35, PDGFRB, TFAM, NPR2, LRRC19, STIM1, PRKAA1, POLR2D, PIGT, EIF2S1, MRPS14, PLAG1, VPS13B, SETBP1, DHCR24, TMEM98, SDHC, WNT10A, RAB3B, TUBB2B, IFT88, MRPS6, RPL21, COG4, CHRNB1, PMM2, KCNK1, POLR3A, RYR3, USP11, MYC, RFXANK, MARK3, RNF168, ATR, PDK1, GAL, TEK, IFT140, GPX1, PASK, BBS12, FFAR3, GATA3, FZR1, PTDSS1, CBL, TREM2, ENTPD5, DQX1, SLC45A1, EPDR1, NDUFA13, LSM1, PTPN6, C3AR1, LYN, RNF13, IL27, BAG1, ICAM3, CLSTN3, RAB23, SSR4, SLAMF8, CLCN4, CLDN19, CDC25A, IGFBP6, CLEC3B, SIRT7, GSK3B, LEMD2, NEXN, SOD1, DOCK7, NRAS, TESC, WDR1, RPL18, PTCH2, RAB3GAP1, IDH1, FOXH1, NOVA2, KIF5A, WDR26, LIMK1, SMARCD1, TBK1, SPOCK2, IL23A, SLC30A1, VANGL2, GABRE, ABCG5, MUC2, BMP1, DISC1, ANKRD11, CYP2U1, MTPN, RPS19, TGIF1, MAP2K4, FES, ERCC6, HGD, SIRT1, GPR35, DCHS1, NLK, PSMD10, HMGB1, DGAT2, VHL, HSPG2, MLH1, MAPKAPK5, PCK2, EIF4ENIF1, MAPT, CCR2, GNG7, KGD4, CERKL, FANCL, YTHDF2, PLXND1, CHST3, XRCC2, COG8, CTLA4, KLRD1, FBXL5, ADNP, WDR55, PPP2R3C, DNM2, GLUD2, WNT16, MAN2B2, SERPINB6, MYO5A, BAIAP3, IMPG2, GLI3, KLHL7, SLC7A1, ELN, STAT6, UTRN, LPXN, CHAT, IL7, SPPL2B, GHITM, FBLN1, INPP5E, GTF2H5, IFI35, USP14, TNFRSF12A, ROM1, ITPR1, RAC1, FANCC, YWHAB, KCNA1, ZNF658, TNFAIP8, YWHAG, CYP2F1, PDE6A, RET, SMARCAD1, COX10, ATP7A, HCN1, DAG1, IL1B, SLC18A2, HTR2A, HOXB1, XBP1, PANX1, ACTN2, PSEN1, HDAC2, RNF6, CDKN1C, KPTN, CACNA1H, CDH1, COG3, PRKACG, KIF14, LAPTM5, TRPV2, PDHA1, TPM2, NDUFS2, C12orf57, HADHA, ADIPOQ, PYCR1, PPP3CB, SEH1L, CAPZA1, CFAP418, TRIM44, CEP152, OR6F1, NUDT14, CTTN, LRRC8B, MBTPS2, TRPV4, SCN10A, JPH2, MST1, SMS, LIPF, GRAMD1A, ARX, RFC3, GPKOW, NUP210, NDUFV3, ITPKA, ELOVL6, FIS1, PKD1L3, GAS6, PRKCQ, VPS37C, CHPF, HBZ, STT3A, FKBP14, TSKS, AGTR2, ATP1A3, PIGG, HBG2, CASQ1, EPHA1, TNFRSF1B, XRN1, NOS1, BBS7, TMSB4X, SHARPIN, ANXA2, NME1, POMT1, EVPL, HIF1A, MID2, MORC2, DYNC2H1, SNX10, EIF2AK2, EDN1, SYNGR4, NEB, ACP2, RAB5A, VCP, CEP76, SCN9A, RASGRP1, MAN2A1, SCNN1G, ARF6, SND1, DERL2, IRAK1, FOLR1, RPL5, FANCE, STAR, KNTC1, CSF1R, CYBA, ATP6AP1, NFKB2, AIRE, PFKL, UBE2W, CASP8, MYD88, MAPK1, ACTB, IFNG, IREB2, PSMD3, IFIH1, ATP6V1A, PTPRS, SOX4, PAK2, PNPLA1, DKKL1, MDK, CACNB3, CRIM1, PDSS2, PAFAH1B1, MTMR3, NTRK1, ODAD4, AOC3, NDUFB3, ATP1B2, SIRT6, WNT1, SGCE, AACS, MDM2, PINK1, RNF14, DNAH17, MYOD1, PCYT1A, SHC1, SFRP1, PELI1, NTRK2, SDC2, DPP9, SLC39A6, NAP1L1, ERCC4, CALB2, ARL6IP1, CDC6, PARP14, UBE2V2, NXF2, P2RY1, AGRN, JAK3, RAB26, EPHB2, EFEMP2, MESP2, MARK2, PDCD4, CDSN, HLA-DRB1, DPYD, METAP1, ATP2A2, PGAP1, TNFRSF1A, CD81, HSP90AA1, CD1D, TMEM25, WIPF1, SERPINE2, STYK1, TNFAIP1, MCL1, IGFBP7, GATA1, MAB21L1, IL1RAPL1, SMAD7, NEFH, SMPD2, PKD1, HMOX1, LAMB4, TEKT2, FAM3B, PPCS, DEFA1, DNMT3A, CREBBP, ADAM19, ASNS, RUVBL1, CASK, PRTN3, LRBA, SLC25A4, PAK3, PANK2, STAT3, HDAC4, THOC1, GRIK2, TNNI3K, TIAM1, IDH2, ITGB7, PPP3CA, TACC1, UNC13A, MIA3, DPH1, PRNP, PFN1, DHCR7, EPHA8, EHD3, SHROOM4, NR2E1, GNAL, CLEC4D, PEX10, ROCK2, WIPI2, PER2, POU3F4, RAPSN, SCRIB, FTSJ1, CAMK2B, TAF4B, NOTCH2, POMGNT1, NSUN2, FOXRED1, RAB8A, GAPDH, GGTA1, HIPK2, CDKL5, BDNF, SAMHD1, SLCO2A1, TRIM62, DHX36, TBC1D5, NPHP1, TSC2, MEOX1, LAMP1, ABL1, SNX12, RHOA, SH2D1A, PERP, DVL3, PSMC1, RRS1, HGF, EOMES, IFT172, SLC2A1, PSMC3, PKD2, MAGEL2, PHACTR4, TAOK1, MAP1B, TNFSF13, PTPRC, EZH2, RAB38, RYBP, BAX, SDHB, GPR150, PEX5, CD46, F2RL1, MTFMT, TMEM38A, DYNLL1, GCHFR, VWF, PNPLA2, GPAM, RELA, GNRH1, CALM1, MCPH1, CD99L2, IRF7, HS6ST1, ACVR1, HMGB2, NFYC, CLEC12B, EBP, PPP1R12A, DYNC1H1, NR0B1, NF1, GATM, PSMD9, AQP1, FGA, COCH, PORCN, STAC2, MEFV, GRSF1, TLR2, KLHL1, SIM1, MME, PIGS, FDPS, ACSL4, USF2, RUSC2, SKAP1, CD36, CHMP1B, BCORL1, DKC1, LMNA, STOX1, STK3, EPS8L1, SIGLEC10, TATDN2, GPI, EDNRB, SLC25A12, EXTL3, METTL5, ROCK1, OBSL1, FANCF, ELMOD2, WFS1, AGPAT2, OR2Z1, TWIST1, ANK3, FNDC5, SUMF2, ERCC5, TFRC, NUCLEOLIN, C9orf72, KCNH2, AIP, INSIG1, FKBP6, LMNB2, RAN, WT1, SAR1B, HSPD1, GRK4, HLA-A, PTK2B, SP1, PPP1R9A, ITGA5, HBQ1, GPAA1, IFT54, TCF12, UFM1, MITF, MRPL35, INSR, GRHPR, TNNI2, TNNT2, VPS28, IL4R, CAV1, SENP3, C1QBP, NUCKS1, NUAK1, TLR7, SLC2A3, EIF2S3, CLCN7, SEMA5B, HLA-B, LYZ, GAD1, AHR, USP53, FBXO7, SLC6A6, CHST6, MAPK15, PODXL, GDF3, MYOCD, KCTD13, LPL, FOXJ1, MEN1, PLEKHA4, ADD3, SQLE, VKORC1, GFM1, CNOT2, CMTM6, ALDOA, DHH, SYNE2, RNASE3, NUPR1, GATA4, PRKCD, HLA-DRB4, GFPT1, COG5, SNRPD3, ERCC8, SSB, FZD2, PICALM, TRPM4, KCNK13, TULP3, TRAK1, PCBP4, MIDN, IFT81, CACNA2D3, RYR2, KLRF1, HHEX, TGFB3, WNT2, SOS2, PNPT1, RAB14, SVIL, CALB1, RNF25, COBL, TARDBP, RBBP8, EXOC8, SLC30A3, AGPS, ADAMTS16, MAP3K5, IMPA2, COL5A1, RPL19, CHRAC1, ZDHHC3, CEP350, ARF1, BCL6, CDC14B, STX8, GYG1, SLC1A3, PTPRQ, PAWR, USP9X, MLX, EPC1, HEY2, POLR1C, SPHK1, FLNA, CANX, HSPA1B, NELL1, GOLGA7, KCNE1, DNAJB1, RPLP0, PRDM8, RCOR2, COL1A1, ACADS, ETFA, MDH2, PROK2, PPWD1, SLC29A3, TUBG2, ISL1, APP, STRC, ITGA1, TNFRSF19, CALML5, TFIP11, MAP3K7, SPP1, FGF3, USP27X, TMEM59, ALB, GANAB, MMP9, GPC1, EHD2, VAV1, KIT, CAND1, DCC, PHKG1, TXNDC2, NFKBIA, UNG, RPL3L, CCBE1, PCYT1B, TLR5, PSD, HLA-DPA1, RPL6, SLC4A1, AKNA, GNAS, SUV39H1, ZCCHC4, ANXA1, AKR1C3, SHMT2, INTS1, GLUL, COL11A2, B4GALT1, PIGA, TNFRSF13C, RIT1, ACSL5, ING4, HNF4A, MRAS, GNAT1, SEMA6A, SPATA7, MDM4, ARL2, LIPA, RPS27A, SLC6A8, RPS17, CYFIP1, HSD17B12, PUS7, PELI3, MFAP5, JUN, INS, GRN, PLN, PPOX, GIT1, CPNE7, CAPN3, NTHL1, GNAI2, PAX2, CLASP1, PEX14, IFT38, BRIP1, EPHB3, FXYD5, PDE8B, TBC1D3C, DTNBP1, AMACR, RAB9A, LBR, TKT, BST2, CD28, SYNE1, VDR, ADA, DNASE1L3, MON1B, BRAF, PABPC1, DRD5, POU2AF1, SLC35A2, MAP2K5, COG7, NPC1, BMP6, CCDC8, NEBL, BLOC1S1, NEUROD2, SLC12A2, ARHGEF1, SPIRE2, ARHGDIB, SDHD, ATP11C, PRMT2, NEUROG1, WNT7A, TREX1, NLGN3, ID2, KRTAP10-10, SGCG, DNMT3B, SLC2A11, RPL10L, CBS, NVL, AAAS, PSME1, ZIC2, DAXX, KCNB1, ITPR2, UBTF, SLBP, NTN1, PPP1R10, SLC2A5, CDC73, DNAH8, ECEL1, SIRT3, RPS15A, FANCD2, XPA, RAF1, NEDD4, PSMC6, SLC26A2, KIF22, TTR, RAB11A, TRAF3, STK32C, NOTCH1, MKKS, SLC17A7, POLR2C, KEAP1, TOP2A, HINT1, SLC25A22, NARS2, TTN, PRDM10, PEX13, NMT1, RAD51, TMPRSS12, MRPL1, MYCBP2, FOXP3, CXCL16, NANOS2, STEAP3, CEBPA, SCO1, MTRR, INHBB, SMAD2, ACTN4, STXBP3, BTBD7, GLUD1, PDK2, PYCR2, SAMD9, TRIM39, EHMT1, RAB33B, POLR1B, IL10, PIGO, LDLRAP1, TBX3, CNOT8, RANBP2, DPYSL2, TACR3, BIN1, CHMP7, WDFY3, CLCN5, NAGLU, STAT4, ATP8B4, CUL1, COMT, PCDH19, MIB1, ACTR6, RAD51C, YY1, GCLM, EVC2, TUBGCP6, LOXL3, INPPL1, SERPINA9, DUSP7, GALK1, CCT3, FLRT2, SYNJ1, IFNA21, PYGO2, ITGA3, RALB, HSPA8, MN1, ANKRD27, HOXD11, GALC, MAK, PPIA, ATXN3, NME2, STAU1, PCCA, ABCD2, RDH16, SLC22A5, UCK1, DNAH5, ANKS6, SAA1, FAS, MYSM1, HSP90AB1, ZNF580, STAT2, NBN, PLCB4, MVK, DYRK2, SPRY4, SFTPC, KRTAP20-2, LFNG, CYP26B1, DYRK3, MKRN3, GRIN1, ZNF513, GRIN2A, LONP2, CNOT3, GMNN, FOXF2, LRRC45, SMPD1, BCL3, ASXL1, IPMK, SH3TC2, ICOSLG, SMAD3, RPL17, COL13A1, RBPJ, CCND2, PITX2, BLK, RECQL5, PSMC4, CCNB1, NAGA, CCNE2, PPARG, TRPC5, CCDC40, PTPN1, INPP5F, SLC16A3, USP15, MRPL44, PGM1, TSN, HOXC10, MYO7A, FZD9, PIK3CD, TUBB3, HORMAD1, PSMB4, RPL11, SP100, USP10, NR2F2, NOC2L, FCGR2C, MRPS15, CALM3, C4A, PLA2G2A, TFDP2, CCDC69, XRCC4, ALDH2, F11, STK4, TFAP4, FBLN5, GABRG2, RPL34, MECP2, IL6R, NUP88, SMC3, SMAD4, TP53INP1, NUP93, UBE3B, OSBPL2, SLC20A2, ERBB4, BRSK1, RRM2B, ZSWIM6, KCNAB2, MMP3, NPHP3, RPS4X, GUCA1A, TRIM37, RHOT1, PDGFB, TNP1, PDE4B, PDE6D, MAPRE3, PPP2R5A, CTSC, FOXC2, CDKL3, SON, HBB, SRA1, SESN2, IRF5, SMPD3, HRAS, BUB3, GLB1, MMAA, APOA1, COQ5, EVC, MAX, MCM4, TJP2, GNGT1, CACNA1A, ULBP1, POLE, HERC2, RYK, RPA1, GSK3A, GTF2H3, NPY2R, RNF40, GBE1, ACY1, CNKSR2, PDE4D, EED, PCM1, SHH, ESR1, GSTZ1, FAM20A, DNASE2, CDKN2B, COL1A2, SLC22A13, WDR19, TRPS1, MAP2K6, TTC1, SLC2A8, STEEP1, UBB, RAB4A, ARL8B, PLEK, ABCB11, SH2B1, KRTAP10-9, BAZ1B, TAP2, POLG, SLC24A3, UNC5B, G6PC1, ARC, XRCC6, SLC44A2, F5, GP1BB, PUM2, GPRC5B, TRPV6, PSMA3, IDUA, MC1R, TAB3, MYLIP, ERBB2, VPS13A, IMPDH1, APEX1, GAA, PSMB8, FOXK1, MPV17, DUSP3, NNT, MMP14, ITGB1BP1, SLC37A2, MCTP2, SRI, RPL10, AIM2, BLM, TLN2, MBD5, AEBP1, ABHD5, LETM1, CRTAP, ANG, UBE2A, HLA-G, LTBP4, EDEM3, SCNN1B, P2RX3, GPC4, HSP90B1, APOLD1, CCL21, CD3G, JAG1, ALG11, COL7A1, INPP5B, CTDP1, ZMYND8, THBD, NF2, ALG14, PCSK9, ABCC6, RABIF, THBS1, BMPR1A, RPS13, HIGD2A, DNAJA1, SYMPK, GOT2, SLC25A20, NFYB, PINX1, NDEL1, TSLP, NMD3, KLF4, KLF13, TICAM2, KIF7, KRT18, IGF1, SLC9A1, PTEN, HLA-DRB3, OPA1, NCF1, SCN1B, NADSYN1, AP4M1, PLA2G4C, EFNA5, FUT7, TCF7L2, SEMA5A, ARHGAP17, PSMC2, KCNIP3, MED12, DMBT1, LMBR1

Column: 12920_2022_1306_MOESM3_ESM.xlsx-GO_gene_sets_used_in_the_GSEA-Unnamed_83
Caption: Additional file 3. GO and KEGG gene sets used in the GSEA
Genes (1578): GFM2, CAMK4, CBL, NME1, TTN, CORO1C, DERL3, LIPT1, CDC42BPA, LFNG, VPS41, TMCO1, IFI27, ABHD3, COQ2, PSME2, PLAG1, PIF1, LYZ, PKN1, PANK3, NDUFS5, BMP7, AAAS, INPP5A, CALM2, P4HB, BUB3, APOC2, MTMR2, RNF20, TBC1D24, SLC39A4, RAC1, BDNF, TRPM2, TAC3, PEX13, TMBIM1, GPKOW, TASP1, GLDC, VPS13B, UBTF, CNIH2, MUC1, ING4, GRIA3, DHCR24, PCBP4, RNASE4, FAH, CACNA1H, GNAI2, SCN5A, HMGB2, PSMA7, CASK, ELN, ACAA1, S100A8, NUP160, UCHL5, SEMA3E, CCDC47, GHRL, CNOT6, HTR2A, SLC22A4, YY1, CCL5, COMT, ARC, FLNA, ANKRD27, KCNK12, SMPD1, SRA1, PIGG, RGR, PGM5, INPP4B, EIF2AK3, PLEKHF1, PCDH12, TRIO, F8A3, DRC4, PFN2, PPIA, DOK6, CRBN, RPL21, TRAPPC4, APOA2, SCO2, CAMTA1, PSEN1, DLG4, CCL19, PINK1, CLSTN3, TYMS, TBL1Y, DBNL, GNAT2, MAP2, PSMB7, TGFBR1, SLC26A5, ANXA1, CAPZA2, NECAP1, MINPP1, MAB21L1, STXBP1, VAMP8, TAT, UBQLN2, CPT2, FOXRED1, RPS20, ANGPT1, PFN4, SIM1, GAD1, FCF1, EIF4H, WNT10B, ATP7A, TBC1D7, SKIC2, PSMD11, CNTNAP1, NR2E1, CLEC4C, GNG12, RCHY1, LRP1, POLE2, NDEL1, COTL1, SFRP1, SACS, ZNF236, IMMP1L, PRKCD, CLIC4, C12orf57, SEMA5A, CTNNB1, USP9X, RPLP1, SIRT6, TEP1, RPS15A, JMJD1C, WNT3, PSMD7, LGALS9, SARS2, DNAJB13, RFWD3, PSMB9, OAT, OXA1L, SNW1, OR51E2, COL1A2, HIP1, NCK1, RAB8A, SATB2, SHH, NEDD4, NTRK1, PIM1, NDUFA9, HMGA1, NMB, PCM1, GDNF, TRIM67, DYSF, RPL11, RHOB, NFKBIA, FOXC1, ARX, DOCK8, KRAS, LSM3, NOLC1, RAB11B, CFL2, METTL3, BAG4, HLA-DPA1, EFNA5, COBL, ALMS1, CSTB, SERPIND1, STAC2, FBXL4, EPGN, EREG, TRIM32, PISD, ESR1, E2F1, GMPPB, NUPR1, STAT6, PCOLCE2, EVC, SSH1, FKBP4, BUB1, CCND1, PFKL, RAB1B, TNFRSF13B, FANCD2, RPS10, PEX19, RNMT, CARD9, ABCA4, SLC25A22, IL4R, TBXA2R, STIM1, NELL2, AFF4, HBB, GNA11, PSMD1, CHST3, LAMP2, RAD51C, COX7B, RAB5B, KIF11, NUP37, SLMAP, IFT88, INVS, RPS27A, GNAO1, CFAP418, MMP1, IRF2BP2, G6PC1, APEX1, EPHA1, DENR, SORT1, ASCC1, POLR1C, AZGP1, PRDM8, ATP13A2, CACNB3, HRAS, NOS3, MMP9, MMP2, SRF, KRTAP10-11, L3MBTL3, TWIST2, SLC26A6, RFXAP, SNAP25, TCOF1, BRD4, CARD11, SDHC, HINT1, GGPS1, KIF14, TAF7, B3GAT3, NR4A2, ZNF622, MED25, CST7, IFIH1, PYCR1, KIF5B, TCP11, TNFSF4, MAP2K4, GTPBP3, RAB8B, PPP3CB, DMGDH, ZNF345, PRDX5, FBXO5, MAP3K5, MTAP, SNX14, PAK3, GNA15, STXBP2, RPS27, PSRC1, NTNG2, S100A14, DONSON, GLG1, UPF3B, ACTB, EPHA4, CACNA1D, ARFIP1, IKBKB, PHKG2, BCL2, CALCA, NME2, SOX18, TXN2, CTH, CAMK2D, SPRED3, ERCC8, METTL4, TPCN2, MDM2, FOXP1, RELN, UCP2, CDH15, MYB, STXBP3, TUBB3, GK, ACTR10, PEX14, PIK3CD, MAP2K2, FGFR3, CRADD, INTS6, TAF1, RAP1A, CBR3, RB1CC1, VAMP1, SLC6A7, RAD23A, TGFBR2, IDUA, IRF6, ENDOG, SAR1A, CXCL9, RHOA, PGM2L1, NF1, RAB11FIP2, MYD88, PDK2, CASP8, CHN1, FGF9, RAB40C, RUNX2, IFT122, PACS1, HES5, ETF1, REST, TNNT2, TIFAB, PUM1, S100A9, IL27RA, VPS39, YTHDF2, CYP4F11, MYOG, THBD, SOD2, SYT8, OSBP, ZCCHC8, HP, CANT1, COL4A4, GABRG2, PLA2G4C, ASTL, DOC2A, SLC12A6, MEFV, MAPK3, XRCC5, CLTC, ABCC3, WFS1, DEFB124, ZIC2, KCTD6, TBX15, LOXL3, GFPT1, ATP2B3, SOHLH2, KCNIP2, OPLAH, SAMSN1, GMPS, HAVCR2, DPP9, ACSL3, NEK1, ZBTB7B, GATA2, IFNAR2, MAPK9, IL21, CHST11, RBX1, RPL5, AURKA, SDHA, CYP26B1, SGSH, SMAD2, HLA-DPB1, PTPN11, TEX10, GRIN2A, CYP2J2, RPL22, DPT, TRAF7, MSH6, SLC6A8, COL2A1, ATIC, BGLAP, DDHD2, PIGR, NIPBL, PPP3CA, DUSP8, MYO5A, SLC8A2, ING2, MECP2, GOT2, PPP2R5B, MLYCD, RORA, ANGPT2, F2R, NANOS1, MESP2, MDH2, LRRN3, PDXP, UBB, TLR8, PLA2G6, LIG4, EPS8, NTNG1, NLE1, ASL, NOC2L, HIVEP2, KCTD2, MGAT1, MUC4, CHRNG, OSBP2, USP47, PIGQ, ERRFI1, NCF4, SEMA3A, RARA, NSDHL, TRAT1, PYGL, TMEM80, SNX5, MAP2K1, YWHAG, CAV3, BAZ1B, DYRK1A, KCTD13, RPS4Y1, INPP5D, KLRC2, TRPC6, CHTF18, ALDOA, ATG5, TNFSF12, ITPR2, CRELD1, CD209, PSMD4, CCL23, PON2, GRAMD1A, SPARC, ASTN2, PLAA, SERINC2, PIN1, NGFR, KEAP1, PDGFRB, PPP1R15B, CTRC, SMC3, TRAF5, TGFB1, XPO7, ATM, HLA-DRB3, PRKACB, PDGFC, BIRC5, ICAM2, EPHA3, TRAK2, SOX8, IL10, SMO, TTC8, RAD51, TMEM67, NUP88, NRAS, ECE1, ITGB3, PEPD, YARS2, ABCA2, HBZ, SMARCD1, ALKBH7, RPS19, MRPL22, MRPS18C, LIN9, CTSF, JAM3, NTSR1, ANKS6, GAPDH, ZNF281, WDR26, CDT1, BACH1, RIN2, ME2, GRIN2B, RPL10, RPL4, CDH2, INSM1, KCNK1, MYOZ3, RAC3, MASP1, TBCE, ARL2, CEP290, SFRP2, DDIT4, PTN, PPP1R12A, IFT52, TP53BP1, KCNA3, HSD17B6, PLK4, NBL1, IL18, ATP6V0D2, DNM3, ZC3H14, METTL5, CNOT3, FOXF1, DGKD, DISC1, ZC3HC1, EMD, TMOD1, UHRF1, CD33, PDE4D, PIGL, CRYBA2, ATP6V1B2, TP53, YWHAE, BAX, NDUFS7, IL4, INSR, SMAD4, SLC9A7, ACP6, E2F2, SAMD14, LRRC32, CENPE, POU2F1, GLRX5, SNX10, OPN3, PIGA, USP44, WNT1, IL1B, PAK1, RAB5A, THOC1, TRIM2, WNT11, PYGB, HMGA2, NEFL, SRD5A1, HDAC3, LMNB2, DMPK, FASTKD2, COP1, SMPD3, DKK1, RXRA, DKK3, PTEN, MRRF, PDE6G, ADAMTS1, ARID1A, TPR, DRD5, STAT5B, MYH3, RALA, CEP164, ZDHHC14, CNTNAP2, ALAS2, RPL26, PTDSS1, RDH10, AMT, MAP4, SKI, SQSTM1, CLDN9, ITGB4, QPCT, EGR2, SLC30A3, RPS28, CEP170, SETDB1, ALS2, LHX1, USP3, SIRT7, SPC25, SLC1A7, ARHGEF2, USH2A, MDFIC, PYCARD, C4BPA, TNFRSF1B, EGF, XBP1, CCM2, MTMR14, ABL1, PRPH, RPS14, CDKN2B, GLB1, IBTK, PCDHA9, SMS, IL6, FAT4, CKAP5, TPP2, KISS1R, EXOSC4, TNNI3K, KRT17, IQSEC2, SOX10, HADHA, GNA12, COL6A3, GNPTAB, MAP3K7, LMAN1, PTPN7, BTNL2, GCNT2, STAP2, VWA1, KCNN3, AGTR2, DLST, SYT5, PRDM9, TRIM21, PSMC4, AIFM1, CYP2W1, SULF2, PARG, B4GALT1, ITGA3, PFAS, TNNT3, PAX8, TPM1, WRN, FGFRL1, GCH1, RBBP8, ACO1, ELK1, PIK3CA, XYLT2, YWHAH, TMOD4, CNOT7, MYO9A, GRN, RSRC1, NOTCH2, MKRN3, STK11, CALB1, ALDH8A1, SLC19A1, TRPS1, GCNT1, BMPR1A, ELOVL4, PTPN6, TMEM97, SPCS1, LRRK2, SOCS3, SYK, SULT1A4, SOCS2, IKBKG, NEK8, TAPBP, MCM2, PSAT1, AHR, HLA-B, ALOX12, BMPR2, HSPB3, TTLL5, STX7, ARHGAP26, XPA, CYP19A1, PARP16, TWSG1, TSSK4, CDC42EP4, KIF1B, RPL27, MRPS5, JUND, GDI1, PRDM5, TMEM38A, IL26, TALDO1, PMM2, TPM2, SMAD3, NCSTN, GALNS, LIMK1, GPHN, IQGAP1, HSP90AA1, RPSA, DPM2, MAK, XRCC6, GPC4, CHAT, HMGB1, ARF4, ILDR1, DPYSL3, KLF4, SMARCA2, HSD3B7, PBX1, FGF2, LIPC, OTUD4, KLHL22, RYK, ENPP1, FANCL, FAM3A, DVL1, RANBP3L, BCOR, CCNT1, NUCKS1, EED, SEMA4C, VWF, TARBP1, ATF3, VEPH1, NONO, ST6GALNAC3, PIWIL1, PITPNA, LIME1, HDAC4, VHL, P2RY11, PROK2, NRG1, LHX4, CTCF, IRF8, PRKACG, MAPK8, CRB1, RPS6KA1, GABRD, PSMD10, ZDHHC22, NCF1, EPHA10, SMURF1, PRPS1, LAG3, DYNLL1, ISL1, MYO7B, KIF7, ARRB2, TLR3, LTBP3, RPL35A, LARP7, ZP3, PIAS1, CIAPIN1, EEF1E1, ANAPC7, PSMC5, HDAC8, MPV17, GBE1, ADA, FOLR1, SUMO1, TBX20, ANKS1B, P2RY6, IRS2, FYN, PLCB1, GFI1, DLL1, RDH11, ITPR3, POLE, TRIM28, PCNA, NXF3, GOSR2, FBXW7, TRPC7, CDC42SE1, PEX3, RANBP2, NDUFAB1, UBE2A, SCRT1, DHH, ERBB4, FANCE, SLC44A4, RBM15B, USP27X, PODXL, SRI, NFYC, ANKRD17, F2RL1, TOX, PSMB5, STK4, TBX3, F12, CLCC1, HYLS1, LETM1, TREX1, RECQL5, CEP63, LPIN2, BAMBI, DUSP1, SEMG1, ERCC2, RGN, SMN1, SLC45A1, SLC3A2, PORCN, SLC24A3, SHANK3, MCM5, DAZ2, COMMD6, PLCG1, ETFDH, DSCAM, GNGT2, NDUFAF1, EFNA4, PRKACA, FXN, TCF4, E2F4, BRCA1, TTC7A, NPHP1, CDC25C, OXSR1, AKR1B1, PDGFRA, MSX2, CLDN17, CCL3, MTA1, FFAR1, BCL10, FLI1, GGT1, WDR4, SH3PXD2B, STX1A, MDK, NCR1, F13A1, COG4, CD38, HOXD13, AXL, PF4, RIN3, GLUD1, LRRC8E, SH2B1, FASLG, SYT7, TBX21, MORC2, MLH1, WAS, PUS3, LGMN, NDUFS3, TWIST1, TNXB, TERT, PEX26, COQ7, EPHB1, ATR, SMOC1, NR3C2, NCOR1, DAPK2, USP8, MNT, EPHB2, PGM2, AGRN, LEF1, LEPR, MRPS23, PEX1, MAPK15, RENBP, MAX, IL12A, SLC4A4, PITX2, INSIG1, TREM2, BMP2, RPA2, AURKB, RP9, EPS15, BSND, PLOD1, NUF2, MED12, NODAL, GBA1, TRPV2, RTEL1, CSAD, IFNG, SLC11A2, KLHL17, NPY2R, LBP, TUBA8, MSH4, FOXJ1, KCNJ2, EXOC2, CNOT1, MRPL44, ATG10, SDHD, CD3E, COL18A1, PDE1A, BTG2, FZR1, POLA1, CDC14A, ZMPSTE24, RPS18, RRM2B, ACACB, PLA2G2D, SYT17, IKBKE, PSMB4, ARNT, ZW10, NAT10, SLC30A10, TMEM176B, CXCL10, TFB2M, PTGES2, BSN, KCNK3, TMSB4X, PDZD11, ERCC1, CCR1, EGFR, SCN1B, DRD4, CCBE1, MAPT, CD1E, TBC1D9B, CACNG8, BLZF1, NAGLU, MNS1, ANTXR1, SH3GLB1, FAP, GPC6, NEK2, ZBED2, ACSL4, GAS6, EP300, PLEKHJ1, MAPK1, CHAF1B, TRPM4, CPLX1, ABCB4, FANCA, CALCR, HYAL2, SPTBN5, POU2AF1, LTBR, PLAUR, STK39, OBSL1, PPARA, VPS18, PSMB10, PROP1, SPAST, ANLN, WDR19, CTNNBIP1, GPR37, PTPN23, PVALB, MEGF8, VCP, PSMC2, HTRA2, FIGNL1, PTTG1IP, CALM3, XPC, LEMD3, SEMA3B, HERC2, CASC3, PSAP, MKKS, CAT, SEH1L, KCNQ1, DCHS1, MAGOH, BTK, ACAD11, RSL1D1, TXN, G6PC3, CDC42, DNMT3A, SLC39A14, CD244, IL6ST, MTNR1B, IFI16, DNAJC6, DTNBP1, PTGS2, SCYL1, POLR2I, SF3B1, ITGB8, BACE1, MRPS11, FBXL15, RPL7, CCNB1, PTPN1, SMARCAL1, STXBP4, PDCL3, NHERF4, PDE3A, ZBP1, MIA3, PPP1R9B, KCNG1, PHB1, BAG3, PRKCZ, GMPPA, ST14, MRAS, HGD, HTR2C, GUCA1B, COL12A1, PRMT7, B3GALNT2, ALCAM, CSNK1D, ACVR1, SLC22A6, TLR10, MVK, AKR7A2, DKC1, COX4I2, NT5E, COL9A1, COL13A1, HIC1, ZNF81, CAPN1, MEF2A, KPTN, PDE8B, RNASEH1, EPB41L3, FDFT1, MUSK, EFTUD2, MADD, GPC5, NF2, OR2W3, MATR3, FGB, GDF5, PRKAG2, POLD1, IGFBP3, AKT1, PNPT1, ZDHHC24, STOML2, BNIP3L, CACNA1B, KIR2DL4, DHX37, COG2, RPS3, SCO1, RPL18, TOMM7, GAS1, KRTAP21-1, NLGN2, HTRA1, HMOX1, MARS2, RAB37, ABHD1, RB1, AKR1D1, HSP90AB1, EPOR, PDGFB, RHOC, AKNA, DAG1, RIT1, PPP3R1, ABCB11, CD9, INPP5F, ARF1, ITGB2, PPM1D, SPG7, COG7, P2RX2, RUSC2, SYNE1, SLC25A20, GNAS, PRKCE, EFEMP2, EEF2K, PIM3, FGF13, DND1, PPP4R1, HLA-DRB5, SIN3A, CHRNE, ALG5, PI15, GALC, TNFRSF13C, THTPA, ITGAM, ABCC6, ALKBH8, PDPK1, HSF1, MAP3K9, SSH3, EXT2, IGF1R, CLIC5, PSTPIP1, CENPH, HSPG2, VAC14, TPM3, AQP3, WNT2B, VCAM1, BMP6, ACP5, GATA4, DYNC1I2, PRKAR1A, AP3B1, SLC4A2, RFC4, GAL, CLCNKA, LBR, OR2V2, TDP1, RPLP0, HOXC13, IRAK1, TARDBP, PSMC3, TLR9, MYO1E, LMNA, NFKB1, KRT1, MED19, SNIP1, SYVN1, IDS, TRIP11, GRB2, SOCS5, ZDHHC2, LALBA, PSMA4, TAF5, EHD2, UVRAG, CDK6, INS, CCND3, MARK3, TRIM39, IL7R, CLEC7A, CACNA1E, ZC3H10, NDUFS8, CNKSR2, PPP2CB, ADAM15, SMPDL3B, TUBB2B, ABCG8, CGB7, MS4A1, NDUFB11, CD34, EGR1, TF, PLCB4, MAD2L2, PURA, EEA1, LAT, CDC6, DIP2B, LGR6, NFIX, PRKCA, FBXO7, SPTBN4, PIGO, SCARB2, ARG1, EIF5A2, TFR2, SRY, SENP5, SORL1, ENSA, TRIM8, FGA, ATP1B3, TNFRSF14, EIF5, PPIB, IRS1, LAMA1, BTC, AKR1C3, TSEN34, COG5, MOXD1, ACVR2A, RERE, NOVA2, HSPA8, RDX, FECH, GTF2H4, EDN2, UNC13A, CLSTN1, SIRT2, TNIK, TNNI2, FBXO9, POF1B, HIP1R, KCNAB2, ATP6V0C, PEX7, XRCC2, RELA, PRCP, PQBP1, SEC24D, DEFA3, PPARD, SLC30A4, ORMDL1, ABLIM3, DYNC1H1, ANKRD11, VAMP3, HLA-DRB1, OFD1, IGHMBP2, FNTA, ELOVL5, BLM, SDCCAG8, FBN1, WDR73, RET, EXOC4, INPP5E, VIM, SP3, KIF25, RFC1, NGLY1, KCNH4, NEFH, RYR1, KIAA0586, GNL3L, BRAF, RIPK2, CHAC2, DNMT1, EPB41L5, APIP, ROCK1, PRLR, IL1R2, SLC29A4, SHC2, ALX3, CNOT2, CUL4B, NUP155, LAMA5, SLC12A4, CLCN4, TEKT1, PIK3CG, AVP, FANCG, GNG10, C1QBP, HOXA5, ULK1, AIP, IGF1, IL1RN, MMP14, FPR1, ANAPC1, IRAK2, DDX3Y, NUP62, SMG1, ITCH, GBA2, ASAH2, RBPJ, SCD, DDA1, TMEM38B, ARHGAP30, MCTP2, DNASE2, ACIN1, NSUN2, TEX2, KIF3C, CTNNA1, CLSTN2, BIN1, PRMT1, CTNND1, THBS4, SNCA, APH1A, SLC12A5, FOS, POLR2D, GABRG3, SLC45A3, PCBD1, TESC, CIITA, SYP, PTK2, SNRPN, RPGR, MYH7, GRM2, PDK3, MFAP5, COL11A2, HLA-DRB4, NUP98, PPRC1, PYCR2, ERCC6, GP1BB, ATP8B1, C5AR1, ATAD3A, ADAMTS17, CLEC4G, HSPD1, ATP1A3, CD177, BARD1, RYR2, RNF121, PLXNB2, MACF1, NR1D1, SLC61A1, CYB5R3, NOTCH1, CASQ1, CUL7, DDX6, TNF, SMARCA4, GNB4, B3GALT1, TRIP6, NOG, MBTPS2, HNF4A, TSC2, NPM1, SLC5A5, SEMA3F, TMEM25, DYNC2H1, ETV2, RPL23, HIF1A, RALGDS, KIT, GBX2, FLNB, CUL4A, ALPL, C4A, B4GALT6, STAR, EFNA1, PGM1, GSTP1, HSPA6, MEF2C, PRELID1
